Paper: PMC8807552 (part 7 of 8)
Source: Rummagene, which extracts columns of genes from supplementary tables. Genes are given as human symbols even where the study used another organism, and not in the table's order.

Column: Table5.XLSX-附表3-Unnamed_159
Caption: Click here for additional data file
Genes (70): ACAN, ADAMTS4, AKR1B1, ATIC, BACE1, BDKRB2, BTK, C5, C5AR1, CCN6, CCR2, CCRL2, CD36, CD4, CD44, CELA1, CR1, CSF1R, CSF3, CTSG, CX3CL1, CXCL2, CXCR5, DDX39B, DEK, DHODH, FBN1, FOLR2, G6PD, HAS1, HFE, HLA-A, HSPB1, IFNB1, IL10RA, IL12A, IL32, IL37, INS, ITGAM, ITGAV, JAM3, LRRK2, MAP3K8, MAPK14, MICB, MMP14, MUC1, NFKB1, OPRD1, PDE4A, PDE4B, PDE4D, PIK3CD, PNP, PPP1CC, PRG4, PRKCD, PSMB9, RASGRP1, S1PR1, SIRT1, SPP1, SRF, TFRC, TGFB3, TIMP2, TNFRSF13C, TSPO, WAS

Column: Table5.XLSX-附表3-Unnamed_160
Caption: Click here for additional data file
Genes (70): ABCG2, ADAMTS4, ADORA3, ALOX5, ANGPT1, BST1, BTK, BTLA, C4B, C5, CASP1, CASP10, CD19, CD36, CILP, CSF1R, CSF2RA, CSF3, CTSB, CTSL, CTSS, CX3CL1, CXCL6, CXCR4, CXCR5, DDX39B, ELANE, GZMB, HAS1, HMGCR, HSPB1, IL18R1, IL19, IL7, INS, IRAK1, ITGAV, JAM3, KLRK1, LTB, LTF, MAPK8, MICB, MMP14, NOS2, NR3C1, PDE4B, PLA2G1B, PLA2G2A, PPARA, PPP1CC, PSMB9, RASGRP1, SAA2, SPP1, SRF, STAT1, SYVN1, TAGAP, TAT, TDRD7, TEK, TF, TGFB3, TIMP2, TSPO, TXNRD1, TYR, VDR, XDH

Column: Table5.XLSX-附表3-Unnamed_161
Caption: Click here for additional data file
Genes (67): ADORA3, ALOX5, ANXA1, APOH, BDKRB1, BMP6, BST1, C4B, CALCA, CARD8, CASP1, CASP10, CCR2, CCRL2, CD19, CD36, CD4, CD44, CELA1, CHI3L1, CR1, CR2, CSF3, CTSG, CTSL, CXCL2, DDX39B, DEK, ELANE, ENO1, FLT1, GNAQ, HFE, HLA-A, HLA-DRB5, IL12A, IL12B, IL18R1, IL22, ITGA4, KLRK1, LTB, MAP3K8, NFKB1, NLRP12, OSM, PDE4D, PIK3CD, PLA2G2A, PNP, PPARA, PRKCB, SFTPD, SUPT20H, SYVN1, TDRD6, TF, TFRC, TGFB2, TGFB3, TIMP2, TLR1, TLR9, TNFSF12, TYR, VDR, XDH

Column: Table5.XLSX-附表3-Unnamed_162
Caption: Click here for additional data file
Genes (67): ADORA3, ALOX5, ANXA1, BDKRB1, BDKRB2, BMP6, BST1, C4A, C4B, C5AR1, CCRL2, CD4, CELA1, CR2, CSF1R, CTSB, CTSL, CX3CR1, CXCL6, CXCR4, CXCR5, DDX39B, DHODH, FBN1, GNAQ, HAS1, HFE, HLA-DRB5, HSPB1, IL12B, IL1R2, IL32, IL33, IL37, INS, IRAK1, LTF, MMP14, MUC1, NOS2, NPSR1, NR4A2, OPRD1, PDE4A, PDE4B, PRKCB, PRKCD, RASGRP1, RELB, ROCK2, S100A8, S1PR1, SFTPD, SH2D1A, SIRT1, STAT1, SYVN1, TDRD1, TEK, TFRC, TGFB2, TGFB3, TIMP2, TINAGL1, TLR1, WAS, XDH

Column: Table5.XLSX-附表3-Unnamed_163
Caption: Click here for additional data file
Genes (63): ABCG2, ADORA3, ANXA1, ANXA5, BDKRB1, BMP6, BST1, C5, C5AR1, CALCA, CARD8, CASP1, CCN6, CD19, CD44, CHI3L1, CR1, CSF3, CX3CR1, CXCR4, DDX25, DEK, ELANE, ERAP1, GNAQ, HAPLN1, HAS1, HTRA1, IL10RA, IL12A, IL12B, IL18R1, IL37, IL7, KLRK1, LTB, LTBR, LTF, MAPK8, MICB, NFKB1, NPSR1, PDE4B, PDE4D, PIK3CG, PLA2G1B, PNP, PRRC2A, ROCK2, SAA2, SH2D1A, SIRT1, SPP1, SRF, TDRD7, TF, TGFB2, TGFB3, TIMP2, TINAGL1, TLR1, TLR9, WAS

Column: Table5.XLSX-附表3-Unnamed_164
Caption: Click here for additional data file
Genes (63): AAK1, ANXA1, BLK, BST1, BTK, C4B, C5, C5AR1, CALCA, CARD8, CR2, CSF1R, CTSG, CTSS, CX3CR1, CXCL6, DDX25, DDX39B, DHFR, ELANE, ENO1, ERAP1, ESRRA, FBN1, FLT1, HGD, HLA-DRB5, HSPB1, HTRA1, ICOS, IL18R1, IL32, IL33, IL37, INS, ITGAL, KLRK1, LECT2, LRRK2, MAPK8, MCL1, MUC1, NFKB1, NOS2, NR4A2, P2RX7, PDE4B, PIK3CD, PIWIL1, PNP, PPP1CB, PRKCD, PTGDR, RASGRP1, S100A8, SIRT1, STAT1, SYVN1, TDRD6, TFRC, TGFB3, TSPO, ZNF334

Column: Table5.XLSX-附表3-Unnamed_165
Caption: Click here for additional data file
Genes (62): AAK1, ANXA1, ATIC, BDKRB2, BST1, BTK, CASP1, CCRL2, CD19, CD36, CHI3L1, CILP, CSF1R, CSF3, CX3CL1, CX3CR1, CXCR4, CXCR5, DDX25, ERAP1, ESRRA, GAK, GZMB, HGD, HSPB1, HTRA1, IL12A, IL12B, IL16, IL18R1, IL1R2, IL21, IL7, ITGAM, JAM3, LTB, LTB4R, LTF, MAPK12, MAPK8, MICB, MUC1, NR3C1, NR4A2, P2RX7, PDE4B, PIWIL2, PNP, PRKCB, PRKCD, PSMB9, RELB, SYVN1, TDRD1, TF, TFRC, TGFB2, TLR9, TNFRSF13C, TSPO, VDR, ZNF627

Column: Table5.XLSX-附表3-Unnamed_166
Caption: Click here for additional data file
Genes (64): ANXA1, BTK, C4A, C5, C5AR1, CALCA, CARD8, CD36, CD4, CLEC16A, CR1, CTSB, CX3CL1, CX3CR1, CXCL2, CXCR4, DDX25, ELANE, FLT1, FOLR2, GAK, GZMB, HFE, HLA-A, HMGCR, HSPA5, HSPB1, HTRA1, IL16, IL18BP, IL33, IL7, ITGAM, ITGAV, JAM3, LRRK2, LTB, LTBR, MAEL, MAP3K8, MCL1, NLRP12, NPSR1, OPRD1, PDE4B, PDE4D, PIK3CG, PIWIL1, PNP, PRKCB, PRKCD, PSMB9, PTGDR, RASGRP1, ROCK2, S100A8, SAA4, SFTPD, SPP1, SRF, STAT1, TF, TSPO, TXNRD1

Column: Table5.XLSX-附表3-Unnamed_167
Caption: Click here for additional data file
Genes (63): APOH, BDKRB2, C4A, CARD8, CASP1, CCN6, CD36, CD4, CR1, CSF1R, CX3CL1, CX3CR1, CXCR5, DEK, EBP, ERAP1, FLT1, G6PD, GAK, GZMB, HMGCR, ICOS, IL12A, IL16, IL19, IL1R2, IL32, IL7, IRAK1, ITGAL, ITGAM, KLRK1, LECT2, LRRK2, LTF, MAPK14, MMP14, MUC1, NLRP12, NR3C1, NR4A2, PDE4D, PIK3CD, PIWIL1, PIWIL2, PPP1CC, PRKCB, PRKCD, RELB, ROCK2, SFTPD, SGPL1, SIRT1, SPP1, TF, TFRC, TGFB3, TLR9, TNFRSF13C, TYR, VDR, XDH, ZNF627

Column: Table5.XLSX-附表3-Unnamed_168
Caption: Click here for additional data file
Genes (64): AAK1, AKR1B1, ALOX5, APOH, BDKRB1, BLK, BMP6, BST1, BTK, C5AR1, CALCA, CD4, CELA1, CR1, CX3CL1, CXCR4, DDX39B, DHODH, ENO1, ERAP1, FLT1, G6PD, HAS1, HFE, HSPB1, IL10RA, IL18BP, IL18R1, IL21, IL33, INS, ITGAM, ITGAV, JAM3, LRRK2, LTB, LTF, MAP3K8, MMP14, NFKB1, NLRP12, NR4A2, PDE4B, PIK3CG, PIWIL2, PLA2G2A, PLB1, PPARA, PRKCB, PSMB9, RASGRP1, RELB, ROCK2, S1PR1, SGPL1, SIGLEC1, SIRT1, SRF, SUPT20H, TAGAP, TGFB2, TNFSF12, TSPO, XDH

Column: Table5.XLSX-附表3-Unnamed_169
Caption: Click here for additional data file
Genes (61): ALOX5, ANXA1, BLK, BMP6, C5AR1, CALCA, CARD8, CASP1, CCRL2, CD36, CDH11, CSF3, CTSB, CX3CL1, CXCL6, DHODH, EBP, ELANE, ENO1, GAK, GNAQ, GZMB, HAPLN1, HFE, HLA-DRB5, HMGCR, HSPA5, ICOS, IL12B, IL16, IL18R1, IL19, INS, IRAK1, ITGA4, ITGAL, ITGAM, MAEL, MAP3K8, MUC1, NFKB1, NR3C1, OPRD1, OSM, PDE4B, PIK3CG, PIWIL2, PLA2G1B, PPARA, PRKCD, ROCK2, SFTPD, SGPL1, SPP1, SRF, STEAP4, SUPT20H, TIMP2, TYR, VDR, XDH

Column: Table5.XLSX-附表3-Unnamed_170
Caption: Click here for additional data file
Genes (62): AAK1, ACAN, ALOX5, BLK, BMP6, BTK, C5AR1, CASP1, CCN6, CCRL2, CD4, CELA1, CR1, CR2, CSF2RA, CSF3, CTSF, CTSG, CX3CR1, CXCL6, DEK, ELANE, FBN1, FOLR2, G6PD, GAK, HFE, HMGCR, HSPB1, IL12B, IL21, IL22RA1, ITGAL, JAM3, LRRK2, LTF, MAP3K8, MAPK14, MCL1, MICB, MMP7, MUC1, NLRP12, NR4A2, P2RX7, PIK3CD, PLA2G1B, PPARA, PPP1CB, PRKCD, PSMB9, RELB, SIGLEC1, SIRT1, SPP1, SYVN1, TFRC, TGFB2, TGFB3, TIMP2, VDR, WAS

Column: Table5.XLSX-附表3-Unnamed_171
Caption: Click here for additional data file
Genes (61): ABCG2, ADAMTS4, AKR1B1, BST1, C5, CALCA, CD36, CD4, CILP, CR1, CR2, CX3CL1, CXCR4, DDX25, DEK, EBP, ELANE, ENO1, ERAP1, G6PD, GNAQ, HAPLN1, HSPA5, HSPB1, HTRA1, IL12B, IL19, IL21, IL32, INS, IRAK1, ITGA4, ITGAM, ITGAV, LTBR, MCL1, NPSR1, PIK3CD, PIK3CG, PLA2G1B, PLA2G2A, PNP, PPARA, PPP1CB, PPP1CC, PRKCB, PSMB9, RAG2, SRF, STAT1, SUPT20H, TAGAP, TAP2, TAT, TF, TFRC, TGFB2, TGFB3, TIMP2, WAS, XDH

Column: Table5.XLSX-附表3-Unnamed_172
Caption: Click here for additional data file
Genes (58): AAK1, ABCG2, ADORA3, ALOX5, ANXA1, BLK, BMP6, BST1, BTLA, C5, CARD8, CD19, CLEC16A, CSF3, CTSB, CTSL, CXCR4, DDX39B, GZMB, HFE, HLA-A, HMGCR, HSPA5, HSPB1, HTRA1, IL12A, IL12B, IL16, IL18BP, IL18R1, IL19, IL1R2, IL22RA1, INS, ITGAL, KLRK1, MAPK14, NPSR1, OSM, P2RX7, PIK3CD, PIWIL1, PLA2G1B, PLA2G2A, PRKCB, PSMB9, ROCK2, SIGLEC1, SIRT1, SLC6A14, SPP1, TF, TFRC, TGFB2, TGFB3, TLR9, WAS, ZNF334

Column: Table5.XLSX-附表3-Unnamed_173
Caption: Click here for additional data file
Genes (61): ALOX5, ANXA1, ANXA5, BST1, BTLA, C5, CARD8, CASP1, CASP10, CD19, CLEC16A, CR1, CSF3, CTSG, CTSL, CX3CR1, CXCL6, CXCR4, DDX25, DEK, ENO1, FOLR2, G6PD, HAS1, HSPB1, HTRA1, IL12B, IL18R1, IL21, IL22RA1, IL33, ITGAV, LECT2, LRRK2, MAPK14, MMP14, MVK, NR3C1, NR4A2, OPRD1, PIK3CD, PIWIL2, PLA2G1B, PPP1CB, PRKCB, PRKCD, RAG2, RASGRP1, ROCK2, S1PR1, SGPL1, SIRT1, SLC36A2, STAT1, TAGAP, TAP2, TF, TIMP2, TLR1, VDR, WAS

Column: Table5.XLSX-附表3-Unnamed_174
Caption: Click here for additional data file
Genes (62): ANXA1, BACE1, BDKRB1, BLK, BTK, C4B, C5, CARD8, CASP10, CD19, CD4, CSF3, CTSB, CX3CL1, CX3CR1, CXCR5, DEK, DHFR, ERAP1, ESRRA, HFE, HLA-A, HSPA5, IL10RA, IL12A, IL12B, IL18R1, IL37, INS, ITGAM, JAM3, MAEL, MCL1, MMP7, MVK, NFKB1, NR4A2, OPRD1, OSM, PDE4A, PDE4B, PDE4D, PIK3CD, PIWIL1, PLA2G2A, PPARA, PPP1CC, PRKCD, PRRC2A, ROCK2, SELL, SFTPD, SGPL1, STAT1, TAGAP, TF, TGFB2, TGFB3, TLR1, TLR9, TNFSF12, WAS

Column: Table5.XLSX-附表3-Unnamed_175
Caption: Click here for additional data file
Genes (56): ANXA5, BST1, BTK, C4B, C5, C5AR1, CD36, CD4, CLEC16A, CSF3, CTSG, CTSL, CX3CR1, CXCL6, CXCR5, DDX39B, DHFR, ENO1, FOLR2, GNAQ, HMGCR, HSPB1, IL12A, IL12B, IL16, IL1R2, IL22, IL32, IL33, IL37, IRAK1, ITGAM, JAM3, LTF, MAP3K8, MAPK12, MAPK14, MAPK8, MMP14, NR3C1, NR4A2, OSM, PDE4D, PIK3CD, PIWIL2, PLA2G1B, PNP, RAG2, RASGRP1, S1PR1, SPP1, SYVN1, TF, TLR9, TSPO, WAS

Column: Table5.XLSX-附表3-Unnamed_176
Caption: Click here for additional data file
Genes (56): ALOX5, ANXA1, BDKRB2, BLK, C4B, C5, CALCA, CD19, CTSL, CXCL2, CXCR5, ERAP1, ESRRA, FRZB, G6PD, GNAQ, HAS1, HFE, HLA-A, IL10RA, IL12A, IL18R1, IL33, ITGA4, ITGAM, LRRK2, LTBR, LTF, MAEL, MAPK8, NLRP12, OPRD1, P2RX7, PIK3CD, PLB1, PPP1CB, PPP1CC, PRKCB, PRKCD, RAG2, RASGRP1, S1PR1, SELL, SFTPD, SH2D1A, SPP1, SRF, STAT1, SUPT20H, TAGAP, TF, TGFB2, TIMP2, TLR1, TSPO, WAS

Column: Table5.XLSX-附表3-Unnamed_177
Caption: Click here for additional data file
Genes (58): ABCG2, ANKH, ANXA5, BDKRB2, BTK, C5, CALCA, CASP10, CD19, CD36, CLEC16A, CTSB, CTSG, CX3CL1, CX3CR1, CXCL2, DDX39B, DEK, ENO1, ESRRA, FOLR2, FRZB, HAPLN1, HLA-DOA, HMGCR, HTRA1, IL12A, IL12B, IL16, IL22RA1, IL37, ITGA4, LTF, MAPK12, MMP14, MUC1, NFKB1, OSM, P2RX7, PDE4D, PLA2G2A, PPARA, PPP1CB, PTGDR, RASGRP1, ROCK2, S1PR1, SFTPD, SIRT1, SPP1, SRF, STAT1, TLR1, TLR9, TNFRSF13C, VDR, XDH, ZNF627

Column: Table5.XLSX-附表3-Unnamed_178
Caption: Click here for additional data file
Genes (56): BMP6, BTK, BTLA, C4B, CALCA, CCRL2, CD19, CD36, CD4, CELA1, CSF1R, CTSG, CTSL, CXCL6, CXCR5, DHFR, ENO1, ERAP1, FRZB, G6PD, HAS1, HLA-A, HLA-DOA, IL12B, IL18BP, IL33, IL37, IRAK1, ITGA4, ITGAV, LRRK2, LTF, MAP3K8, MAPK8, MUC1, NLRP12, NR3C1, PDE4B, PDE4D, PLA2G1B, PLA2G2A, PPP1CB, PPP1CC, PSMB9, SFTPD, SGPL1, SH2D1A, SIRT1, SYVN1, TF, TGFB3, TLR9, TNFSF12, TSPO, WAS, ZNF334

Column: Table5.XLSX-附表3-Unnamed_179
Caption: Click here for additional data file
Genes (52): ALOX5, ANXA1, BDKRB2, BLK, C5, C5AR1, CALCA, CD36, CSF1R, CTSB, CX3CL1, CXCL2, DDX39B, ESRRA, FBN1, GNAQ, GZMB, HAPLN1, HFE, HLA-A, HSPB1, ICOS, IL12A, IL16, IL18R1, IL19, IL33, LTB, LTF, MAPK8, MMP14, NFKB1, NR3C1, OPRD1, PDE4B, PLA2G2A, PNP, PPARA, PRKCD, PSMB9, RASGRP1, S1PR1, SIGLEC1, SIRT1, TGFB2, TIMP2, TLR1, TNFSF12, TSPO, VDR, WAS, XDH

Column: Table5.XLSX-附表3-Unnamed_180
Caption: Click here for additional data file
Genes (54): ALOX5, BACE1, BLK, BMP6, BTK, C4A, C5, CALCA, CASP10, CCN6, CCRL2, CD4, CDH11, CELA1, CLEC16A, CR1, CSF2RA, CTSG, CX3CR1, CXCL2, DEK, DHFR, EBP, HFE, HGD, HLA-DOA, IL12B, IL37, INS, IRAK1, JAM3, LRRK2, LTB, MAP3K8, MAPK12, MMP14, MUC1, NFKB1, NLRP12, NR3C1, PDE4B, PDE4D, PLA2G1B, PNP, PPP1CC, PRKCB, PSMB9, RASGRP1, SELL, SFTPD, SYVN1, TGFB3, TINAGL1, ZNF627

Column: Table5.XLSX-附表3-Unnamed_181
Caption: Click here for additional data file
Genes (53): APOH, BDKRB1, BDKRB2, BLK, BST1, BTK, C4B, CASP1, CASP10, CILP, CR1, CR2, CSF1R, CSF3, CTSG, CX3CL1, CXCL6, DDX39B, ENO1, ERAP1, ESRRA, FBN1, FRZB, GNAQ, HFE, HLA-DOA, HLA-DRB5, HSPB1, HTRA1, IL19, IL22RA1, IL32, INS, IRAK1, ITGA4, LTF, MAPK8, MUC1, NFKB1, OPRD1, PDE4D, PNP, PPP1CC, PSMB9, S1PR1, SFTPD, SIRT1, SRF, TF, TIMP2, TINAG, WAS, XDH

Column: Table5.XLSX-附表3-Unnamed_182
Caption: Click here for additional data file
Genes (53): ALOX5, ANXA1, ANXA5, BACE1, BMP6, C4A, C5, C5AR1, CASP1, CD19, CD36, CILP, CR2, CSF1R, CSF2RA, CSF3, CTSS, CXCL2, DDX25, DDX39B, DHODH, GZMB, HGD, HLA-A, IL12A, IL12B, IL16, IL18R1, INS, LTB, LTF, MAP3K8, MAPK12, MCL1, MUC1, NPSR1, PDE4D, PIWIL1, PRKCD, PSMB9, RAG2, SH2D1A, SIRT1, STAT1, SUPT20H, TF, TGFB2, TGFB3, TIMP2, TINAGL1, TSPO, VDR, XDH

Column: Table5.XLSX-附表3-Unnamed_183
Caption: Click here for additional data file
Genes (52): APOH, BMP6, BST1, CALCA, CD4, CELA1, CR1, CSF3, CTSG, CTSS, CX3CR1, DDX25, DEK, DHFR, FBN1, FOLR2, GZMB, HLA-A, HLA-DOA, HLA-DRB5, HTRA1, IL12B, IL19, IL22, IL32, ITGA4, LRRK2, LTB, LTF, MCL1, MICB, MMP14, MVK, NLRP12, NPSR1, OPRD1, PIWIL1, PIWIL2, PNP, PPP1CC, PRKCB, PTGDR, RAG2, RASGRP1, SRF, STAT1, TF, TGFB3, TIMP2, TINAG, TSPO, WAS

Column: Table5.XLSX-附表3-Unnamed_184
Caption: Click here for additional data file
Genes (51): ADORA3, AKR1B1, ALOX5, ANXA1, BST1, C4A, C4B, C5, CELA1, CILP, CR1, CSF1R, CX3CL1, CXCL6, DDX39B, DHODH, ELANE, ENO1, ERAP1, ESRRA, FBN1, HAS1, HLA-DRB5, HTRA1, IL18BP, IL18R1, IL1R2, IL33, INS, IRAK1, ITGA4, MAEL, MCL1, MMP14, MUC1, PDE4D, PIWIL1, PIWIL2, PRKCB, PRKCD, PSMB9, RAG2, ROCK2, SFTPD, STAT1, TGFB3, TLR9, TNFRSF13C, WAS, XDH, ZNF334

Column: Table5.XLSX-附表3-Unnamed_185
Caption: Click here for additional data file
Genes (52): AAK1, ANXA1, APOH, BDKRB1, BMP6, BST1, C4A, C5, C5AR1, CASP10, CCRL2, CSF3, CX3CR1, DEK, ENO1, FOLR2, G6PD, GAK, GZMB, HAS1, HLA-A, HMGCR, IL10RA, IL12A, IL16, IL19, IL22RA1, IL33, INS, JAM3, KLRK1, LECT2, LTB, LTF, MAPK12, MICB, NFKB1, PDE4B, PIWIL2, PRKCB, PRKCD, PSMB9, SH2D1A, SIRT1, SRF, STAT1, TDRD7, TFRC, TGFB2, TLR9, TSPO, VDR

Column: Table5.XLSX-附表3-Unnamed_186
Caption: Click here for additional data file
Genes (53): AKR1B1, ALOX5, ANXA1, APOH, BDKRB1, BDKRB2, BTK, C4B, C5AR1, CALCA, CASP1, CD4, CR1, CSF3, CTSB, CTSG, CX3CR1, CXCR4, CXCR5, DHODH, ELANE, ERAP1, G6PD, GAK, HLA-DRB5, ICOS, IL12A, IL12B, IL18BP, IL32, IL33, JAM3, LRRK2, LTBR, MAEL, MMP14, MVK, NFKB1, OPRD1, P2RX7, PDE4B, PLA2G1B, PNP, RAG2, ROCK2, SFTPD, SRF, SYVN1, TDRD7, TGFB2, TIMP2, TLR9, ZNF334

Column: Table5.XLSX-附表3-Unnamed_187
Caption: Click here for additional data file
Genes (51): AKR1B1, BDKRB1, BTK, BTLA, C4A, C5AR1, CARD8, CASP10, CD19, CD36, CD4, CELA1, CLEC16A, CTSG, CX3CL1, CX3CR1, DEK, DHODH, EBP, ENO1, ERAP1, GNAQ, HLA-A, HMGCR, IL10RA, IL16, IL1R2, IL33, INS, LTF, MCL1, MICB, MMP7, MUC1, NFKB1, PDE4D, PLB1, PNP, PPARA, PRKCD, RASGRP1, SGPL1, STAT1, SYVN1, TDRD1, TFRC, TGFB3, TNFSF12, VDR, WAS, ZNF627

Column: Table5.XLSX-附表3-Unnamed_188
Caption: Click here for additional data file
Genes (50): ADORA3, APOH, BST1, BTK, C4B, C5, C5AR1, CALCA, CASP1, CD4, CILP, CSF3, CTSB, CXCL6, CXCR4, DDX25, EBP, ELANE, ERAP1, FRZB, G6PD, GNAQ, HMGCR, HSPB1, HTRA1, ICOS, IL16, IL18R1, IL32, IRAK1, JAM3, KLRK1, LRRK2, LTF, MAP3K8, MICB, MMP14, MMP7, NLRP12, NPSR1, NR4A2, P2RX7, PLA2G1B, PRKCB, PSMB9, RAG2, SFTPD, SYVN1, TLR9, TSPO

Column: Table5.XLSX-附表3-Unnamed_189
Caption: Click here for additional data file
Genes (50): ANXA1, BDKRB2, BLK, BTK, BTLA, CARD8, CD36, CTSF, CTSG, CX3CL1, DHODH, ELANE, G6PD, GNAQ, GZMB, HGD, HLA-A, HSPB1, IL12A, IL16, IL18BP, IL19, IL22, IL33, IRAK1, ITGAM, LRRK2, LTBR, LTF, MUC1, NFKB1, P2RX7, PIK3CD, PIWIL1, PLB1, PPARA, PRKCB, PTGDR, ROCK2, SELL, SIRT1, SRF, STAT1, TAP2, TF, TFRC, TGFB2, TLR9, TXNRD1, XDH

Column: Table5.XLSX-附表3-Unnamed_190
Caption: Click here for additional data file
Genes (48): ALOX5, BDKRB1, BLK, BMP6, CALCA, CASP1, CELA1, CILP, CR1, CR2, CX3CL1, CX3CR1, CXCR4, CXCR5, FRZB, GZMB, HSPB1, HTRA1, IL18R1, IL22, IL32, IL33, IRAK1, ITGAV, LRRK2, MAP3K8, MICB, MMP14, NLRP12, NR4A2, PIWIL2, PLA2G1B, PPARA, PRKCD, PSMB9, PTGDR, RASGRP1, ROCK2, S1PR1, SFTPD, SGPL1, SPP1, SUPT20H, SYVN1, TF, TFRC, VDR, ZNF627

Column: Table5.XLSX-附表3-Unnamed_191
Caption: Click here for additional data file
Genes (49): ADORA3, BLK, BTK, C5AR1, CARD8, CD19, CD36, CD4, CR1, CX3CL1, CXCR4, DEK, ELANE, ERAP1, ESRRA, FBN1, FOLR2, GNAQ, GZMB, HAS1, HLA-A, HSPB1, ICOS, IL10RA, IL12B, IL18R1, IL19, IL1R2, IL22RA1, IL33, INS, ITGA4, ITGAM, ITGAV, LECT2, LTF, MAEL, MAP3K8, NPSR1, PIK3CD, PPP1CB, PSMB9, S1PR1, SFTPD, SH2D1A, SRF, TF, TNFSF12, XDH

Column: Table5.XLSX-附表3-Unnamed_192
Caption: Click here for additional data file
Genes (51): AAK1, AKR1B1, ALOX5, BMP6, BTK, CALCA, CARD8, CD19, CD36, CR1, CSF3, CTSB, CXCL6, CXCR5, DHFR, EBP, FOLR2, FRZB, HSPB1, HTRA1, IL10RA, IL12B, IL16, IRAK1, KLRK1, LTBR, LTF, MAP3K8, MMP14, MMP7, NFKB1, NR3C1, NR4A2, OPRD1, P2RX7, PNP, PPARA, PRKCB, PRKCD, S1PR1, SAA2, SIRT1, SLC6A14, SPP1, SUPT20H, TDRD7, TFRC, VDR, WAS, XDH, ZNF334

Column: Table5.XLSX-附表3-Unnamed_193
Caption: Click here for additional data file
Genes (50): BLK, BMP6, BTK, C5, CALCA, CASP1, CD19, CD4, CDH11, CR2, CTSG, CTSS, CXCR4, CXCR5, DEK, DHFR, ENO1, GAK, HAS1, HFE, HMGCR, IL12B, IL18BP, IL19, INS, ITGAM, ITGAV, JAM3, LRRK2, LTB4R, MAPK12, MUC1, NLRP12, NR4A2, PDE4D, PLA2G1B, PPP1CB, PRG4, RAG2, ROCK2, SLC36A2, SLC6A14, SYVN1, TDRD6, TDRD7, TGFB2, TLR9, TNFSF12, VDR, WAS

Column: Table5.XLSX-附表3-Unnamed_194
Caption: Click here for additional data file
Genes (51): ALOX5, ANXA5, BACE1, BDKRB1, BMP6, C5, CARD8, CASP10, CD36, CD4, CLEC16A, CSF3, CX3CL1, CXCL6, DHFR, ENO1, ESRRA, FBN1, FRZB, GNAQ, HLA-A, HMGCR, HSPB1, IL10RA, IL1R2, IL22RA1, IRAK1, ITGAM, LTBR, MUC1, MVK, NFKB1, NPSR1, OPRD1, PIK3CD, PLA2G2A, PPARA, PRKCB, PRKCD, PSMB9, SH2D1A, SLC36A2, SPP1, SRF, STAT1, TDRD1, TF, TNFSF12, TSPO, WAS, XDH

Column: Table5.XLSX-附表3-Unnamed_195
Caption: Click here for additional data file
Genes (49): BACE1, BDKRB2, BMP6, C4B, C5, C5AR1, CASP10, CD36, CTSB, CTSG, DDX25, DEK, ESRRA, G6PD, HTRA1, ICOS, IL12B, IL22RA1, IL32, INS, ITGAV, JAM3, KLRK1, MAP3K8, MAPK12, MMP14, MMP7, NLRP12, NR3C1, NR4A2, P2RX7, PDE4D, PLA2G1B, PLB1, PPARA, PPP1CB, PPP1CC, PRKCB, PSMB9, S1PR1, SPP1, STAT1, SYVN1, TDRD7, TF, TGFB2, TLR9, VDR, XDH

Column: Table5.XLSX-附表3-Unnamed_196
Caption: Click here for additional data file
Genes (49): BMP6, BTK, BTLA, C4B, CCN6, CD4, CD69, CDH11, CELA1, CLEC16A, CSF3, CXCL6, DHFR, FBN1, GNAQ, GZMB, HFE, HLA-A, IL12A, IL12B, IL18BP, IL19, IL32, IL33, IRAK1, ITGAM, MAPK12, MVK, NFKB1, NLRP12, OPRD1, P2RX7, PDE4A, PIK3CD, PIWIL1, PLA2G1B, PLA2G2A, PPP1CB, PRKCD, PTGDR, RAG2, ROCK2, TDRD6, TF, TLR9, TNFSF12, TSPO, WAS, XDH

Column: Table5.XLSX-附表3-Unnamed_197
Caption: Click here for additional data file
Genes (45): ADORA3, ALOX5, ANXA5, BDKRB1, BDKRB2, BLK, BMP6, C5, CASP10, CDH11, CR1, CTSG, DDX39B, ESRRA, FBN1, HTRA1, IL12A, IL18R1, IL32, IL33, IRAK1, ITGAV, MMP14, NR3C1, PDE4D, PIK3CD, PIWIL2, PLA2G2A, PRG4, PRKCD, RASGRP1, S1PR1, SPP1, SRF, STAT1, SYVN1, TDRD1, TF, TGFB2, TINAGL1, TNFRSF13C, TSPO, WAS, XDH, ZNF627

Column: Table5.XLSX-附表3-Unnamed_198
Caption: Click here for additional data file
Genes (48): BDKRB2, BLK, BMP6, BTK, BTLA, C4B, C5AR1, CCRL2, CD36, CELA1, CLEC16A, CR2, CSF2RA, CTSF, CXCR5, DDX25, DEK, ESRRA, FBN1, FOLR2, HFE, HLA-A, IL10RA, IL22, INS, ITGAV, JAM3, LECT2, MAEL, MVK, NFKB1, NR3C1, OPRD1, PPP1CB, PPP1CC, RASGRP1, S1PR1, SFTPD, SIGLEC1, SIRT1, SUPT20H, TINAG, TINAGL1, TLR9, TNFSF12, TSPO, TYR, ZNF334

Column: Table5.XLSX-附表3-Unnamed_199
Caption: Click here for additional data file
Genes (42): ABCG2, ADORA3, ANXA5, BDKRB2, BTK, C4B, CD36, CELA1, CR2, CSF3, CXCL6, DDX25, DDX39B, ENO1, FBN1, GAK, HFE, HSPB1, IL12A, IL12B, IL18BP, IL18R1, IL32, IL33, LTF, MMP14, NPSR1, OPRD1, P2RX7, PDE4B, PDE4D, PIWIL1, PLA2G2A, PPARA, SFTPD, SRF, TAP2, TIMP2, TINAG, TINAGL1, TNFSF12, VDR

Column: Table5.XLSX-附表3-Unnamed_200
Caption: Click here for additional data file
Genes (45): AAK1, ADORA3, AKR1B1, ANXA5, BLK, CALCA, CCRL2, CD19, CD4, CELA1, CTSB, DDX25, FOLR2, FRZB, HAS1, HTRA1, ICOS, IL10RA, IL12A, IL18R1, ITGA4, ITGAV, KLRK1, LTF, NLRP12, NPSR1, NR3C1, PDE4D, PIWIL1, PIWIL2, PLA2G1B, PNP, PPP1CC, PRKCD, RAG2, RASGRP1, SAA4, SH2D1A, SIRT1, SLC6A14, TF, TGFB2, TINAGL1, TSPO, WAS

Column: Table5.XLSX-附表3-Unnamed_201
Caption: Click here for additional data file
Genes (43): AAK1, ADORA3, AKR1B1, BTK, C5, CALCA, CASP1, CD36, CDH11, CELA1, CLEC16A, CTSB, CTSG, CXCR5, DDX39B, FOLR2, G6PD, HFE, HMGCR, HTRA1, IL12B, IL18BP, IRAK1, JAM3, MAEL, MUC1, NFKB1, OPRD1, PDE4B, PIK3CD, PIWIL2, PPP1CC, RASGRP1, SFTPD, SIRT1, SLC36A2, STAT1, TGFB3, TIMP2, TINAG, TNFSF12, TSPO, XDH

Column: Table5.XLSX-附表3-Unnamed_202
Caption: Click here for additional data file
Genes (41): AAK1, ADORA3, ANXA1, ANXA5, BLK, BMP6, CCN6, CCRL2, CD36, CILP, CSF2RA, CTSS, DDX39B, ENO1, FRZB, G6PD, GAK, HSPB1, IL1R2, IL32, LTF, MCL1, MUC1, MVK, NLRP12, PDE4D, PLA2G1B, PNP, PPARA, PRKCD, PSMB9, S1PR1, SFTPD, SIGLEC1, SIRT1, SRF, SYVN1, TF, TGFB3, TLR9, WAS

Column: Table5.XLSX-附表3-Unnamed_203
Caption: Click here for additional data file
Genes (43): AKR1B1, BDKRB1, BLK, BST1, BTLA, CALCA, CASP1, CASP10, CCRL2, CD19, CD36, CTSB, CTSG, CX3CR1, DHFR, G6PD, GAK, GNAQ, GZMB, HLA-A, HMGCR, IL1R2, IL33, ITGA4, JAM3, LTF, MVK, NLRP12, PIK3CD, PPARA, PPP1CC, PRKCB, PSMB9, SH2D1A, SIRT1, SLC6A14, SUPT20H, TDRD7, TF, TIMP2, TSPO, VDR, XDH

Column: Table5.XLSX-附表3-Unnamed_204
Caption: Click here for additional data file
Genes (41): AKR1B1, ANKH, ANXA1, BMP6, C4B, C5AR1, CALCA, CASP10, CCN6, CD4, CILP, CR1, CR2, CTSB, DDX39B, ERAP1, ESRRA, G6PD, GZMB, HMGCR, IL10RA, IL12B, IL18R1, IL22RA1, INS, MCL1, MMP14, MUC1, PDE4A, PDE4B, PIK3CD, PRKCB, ROCK2, S1PR1, SIRT1, SLC36A2, SRF, TDRD1, TIMP2, TYR, XDH

Column: Table5.XLSX-附表3-Unnamed_205
Caption: Click here for additional data file
Genes (42): BACE1, BDKRB2, BMP6, CCN6, CCRL2, CD19, CD4, CR1, CSF3, CTSG, CX3CR1, DDX25, FBN1, FOLR2, G6PD, HAS1, HLA-A, HMGCR, HTRA1, IL12A, IL12B, IL16, IL1R2, INS, IRAK1, LTB4R, MUC1, OPRD1, PDE4B, PIK3CD, PNP, PPARA, PSMB9, ROCK2, S1PR1, SAA4, SGPL1, TGFB3, TSPO, VDR, WAS, ZNF627

Column: Table5.XLSX-附表3-Unnamed_206
Caption: Click here for additional data file
Genes (41): BDKRB1, BST1, BTK, C5, C5AR1, CASP1, CD19, CD4, CILP, CSF2RA, CSF3, CTSG, CXCR5, ERAP1, FBN1, G6PD, GZMB, IL22RA1, INS, IRAK1, LECT2, LRRK2, MMP14, NFKB1, OPRD1, PDE4D, PIWIL1, PLA2G1B, PPARA, PRKCB, PSMB9, PTGDR, RASGRP1, S1PR1, STAT1, TDRD1, TF, TGFB3, TIMP2, TXNRD1, WAS

Column: Table5.XLSX-附表3-Unnamed_207
Caption: Click here for additional data file
Genes (44): ABCG2, AKR1B1, ANKH, ANXA1, BST1, C5, C5AR1, CASP10, CD36, CILP, CR1, CSF2RA, CSF3, CTSS, CX3CL1, DHFR, EBP, ENO1, GZMB, HLA-A, IL12B, IL16, IL1R2, ITGA4, KLRK1, MMP7, NFKB1, P2RX7, PDE4D, PIK3CD, PIWIL1, PIWIL2, PLA2G1B, PLB1, PPARA, PRKCD, RAG2, ROCK2, SFTPD, SYVN1, TAP2, TDRD7, TLR9, TSPO

Column: Table5.XLSX-附表3-Unnamed_208
Caption: Click here for additional data file
Genes (42): ADORA3, ANXA1, BDKRB1, BDKRB2, BLK, C4B, CD19, CELA1, CR1, CX3CR1, ESRRA, GNAQ, HLA-A, HMGCR, IL22, INS, IRAK1, ITGAV, JAM3, LRRK2, LTBR, LTF, MAEL, MAP3K8, MCL1, MMP14, MMP7, MVK, NLRP12, P2RX7, PDE4A, PIK3CD, PIWIL2, PRKCB, S1PR1, SH2D1A, STAT1, SYVN1, TDRD6, TF, TGFB3, WAS

Column: Table5.XLSX-附表3-Unnamed_209
Caption: Click here for additional data file
Genes (43): ABCG2, ADORA3, BLK, BST1, C4B, C5, C5AR1, CALCA, CD19, CSF2RA, CSF3, CTSB, CX3CL1, CX3CR1, ERAP1, G6PD, GNAQ, HAS1, HGD, HMGCR, IL12A, IL19, IL1R2, IL22RA1, IL33, INS, ITGA4, ITGAV, MAEL, MAPK12, MMP14, OPRD1, P2RX7, PLA2G1B, RAG2, ROCK2, S1PR1, SIRT1, SRF, TDRD1, TLR9, TNFSF12, XDH

Column: Table5.XLSX-附表3-Unnamed_210
Caption: Click here for additional data file
Genes (41): ALOX5, ANXA1, BMP6, C4B, C5AR1, CCN6, CD19, CELA1, CR2, CSF3, CTSF, DDX25, DHFR, ERAP1, G6PD, GAK, HSPB1, HTRA1, IL10RA, IL12A, IL12B, IL16, IL33, ITGAV, KLRK1, MAP3K8, MMP7, MUC1, NFKB1, P2RX7, PDE4B, PDE4D, PIK3CD, PNP, PPARA, PRKCB, RASGRP1, SIRT1, STAT1, TSPO, VDR

Column: Table5.XLSX-附表3-Unnamed_211
Caption: Click here for additional data file
Genes (40): ABCG2, AKR1B1, BDKRB2, BTK, CASP1, CD4, CTSG, CX3CR1, DEK, ESRRA, HSPB1, ICOS, IL10RA, IL12A, IL16, IL19, ITGA4, ITGAV, LRRK2, MMP7, NPSR1, OPRD1, P2RX7, PDE4A, PDE4B, PIWIL1, PPARA, PRKCD, PSMB9, RAG2, RASGRP1, ROCK2, SFTPD, SYVN1, TDRD7, TF, TLR9, TNFSF12, TYR, WAS

Column: Table5.XLSX-附表3-Unnamed_212
Caption: Click here for additional data file
Genes (39): ADORA3, ALOX5, BACE1, BTK, C5, CD36, CDH11, CILP, CR1, CSF2RA, CTSS, CX3CL1, CXCL6, DHFR, ERAP1, GNAQ, GZMB, HAPLN1, HMGCR, HSPB1, HTRA1, ICOS, IL33, ITGAV, LRRK2, LTBR, LTF, MAPK12, MCL1, PDE4D, PIWIL2, PLA2G1B, PNP, RAG2, SFTPD, SRF, STAT1, TDRD1, TXNRD1

Column: Table5.XLSX-附表3-Unnamed_213
Caption: Click here for additional data file
Genes (39): BTK, C4B, CALCA, CASP1, CASP10, CELA1, CR1, CR2, CX3CL1, DDX25, DEK, G6PD, HGD, HLA-A, HSPB1, IL16, IL18BP, IL1R2, INS, IRAK1, ITGA4, LTF, MAEL, MAP3K8, MAPK12, NLRP12, OPRD1, P2RX7, PDE4D, PIK3CD, PRG4, SIRT1, STAT1, TF, TGFB2, TLR9, TSPO, ZNF334, ZNF627

Column: Table5.XLSX-附表3-Unnamed_214
Caption: Click here for additional data file
Genes (38): ADORA3, BDKRB2, BLK, BTK, C4B, CALCA, CD36, CSF3, CTSS, CXCL6, FRZB, GAK, HTRA1, IL12A, IL19, IL33, INS, ITGA4, LRRK2, MAP3K8, MMP14, MUC1, NPSR1, OPRD1, PDE4B, PDE4D, PIWIL1, PPARA, PRKCB, PRKCD, PRRC2A, S1PR1, TF, TLR9, TNFRSF13C, TSPO, VDR, XDH

Column: Table5.XLSX-附表3-Unnamed_215
Caption: Click here for additional data file
Genes (39): ABCG2, AKR1B1, ALOX5, BMP6, CASP1, CD36, CD4, CSF3, CX3CL1, DHFR, HAS1, HTRA1, IL12A, IL19, IL1R2, IL32, IL33, ITGA4, ITGAV, JAM3, MUC1, PDE4B, PDE4D, PIK3CD, PIWIL2, PRKCD, PSMB9, RASGRP1, ROCK2, SIRT1, STAT1, SUPT20H, TGFB2, TNFSF12, TSPO, TYR, VDR, XDH, ZNF627

Column: Table5.XLSX-附表3-Unnamed_216
Caption: Click here for additional data file
Genes (38): ADORA3, ALOX5, BDKRB2, BMP6, BTK, BTLA, CASP1, CD4, CLEC16A, DEK, DHFR, ESRRA, FBN1, GZMB, HMGCR, HSPB1, IL10RA, IL12B, IL18BP, MAEL, MAP3K8, MCL1, NFKB1, NLRP12, PLB1, PNP, PRKCB, PSMB9, RAG2, RASGRP1, S1PR1, SFTPD, SGPL1, SRF, TLR9, TNFSF12, TSPO, TXNRD1

Column: Table5.XLSX-附表3-Unnamed_217
Caption: Click here for additional data file
Genes (39): AKR1B1, BACE1, BDKRB1, BTK, CD19, CD36, CDH11, CELA1, CR1, CSF2RA, CTSS, CXCL6, DEK, ESRRA, G6PD, GZMB, HMGCR, IL18R1, IL19, IL1R2, IL32, IL33, INS, IRAK1, LTF, MAPK12, MCL1, PLA2G1B, PRKCD, ROCK2, SFTPD, SIRT1, STAT1, SYVN1, TYR, VDR, WAS, XDH, ZNF334

Column: Table5.XLSX-附表3-Unnamed_218
Caption: Click here for additional data file
Genes (35): ALOX5, BDKRB2, BLK, BMP6, BTLA, C5, C5AR1, CALCA, CD36, CD4, CELA1, CR1, CSF3, CTSF, CXCL6, DHFR, G6PD, GNAQ, HMGCR, IL10RA, IL1R2, INS, ITGA4, JAM3, LTF, NLRP12, OPRD1, PDE4B, PIK3CD, PPARA, PRKCB, SELL, TGFB2, TLR9, VDR

Column: Table5.XLSX-附表3-Unnamed_219
Caption: Click here for additional data file
Genes (39): ADORA3, BTK, CALCA, CD19, CD4, CLEC16A, CR2, CSF2RA, CSF3, CXCR5, DEK, EBP, FBN1, G6PD, HSPB1, ICOS, IL12A, IL18R1, IL22RA1, IL33, INS, IRAK1, MAPK12, MUC1, NLRP12, P2RX7, PDE4D, PIK3CD, PIWIL2, PNP, PPARA, PRKCB, ROCK2, SIRT1, SRF, STAT1, SUPT20H, TGFB2, XDH
